Paper: PMC11519412
Source: Rummagene, which extracts columns of genes from supplementary tables. Genes are given as human symbols even where the study used another organism, and not in the table's order.

Column: fcell-12-1458879.nxml-TABLE_3-Gene
Genes (83): ACTA1, ACTC1, ACTN2, ANKRD1, APOBEC2, ARPP21, ASB5, ATP1A2, ATP1B4, BEST3, C10orf71, CACNA1S, CACNG1, CASQ2, CAV3, CHGB, CHRNA1, CHRND, CHRNG, CKM, CKMT2, COL10A1, CORO6, COX6A2, CSRP3, DES, DUSP26, ENO3, HHATL, HJV, HRC, HSPB7, KLHL40, KLHL41, LMOD2, LMOD3, MB, MUSTN1, MYBPC1, MYBPC2, MYBPH, MYF6, MYH1, MYH2, MYH3, MYH6, MYH7, MYH8, MYL1, MYL11, MYL2, MYL3, MYL4, MYO18B, MYOG, MYOT, MYOZ2, MYPN, NEB, NMRK2, NRAP, PDLIM3, PPP1R27, PRKAG3, RBM24, SCN4A, SGCA, SLN, SMPX, SMYD1, TCAP, THBS4, TNNC1, TNNC2, TNNI1, TNNI2, TNNT3, TRDN, TRIM54, TRIM63, UNC45B, XIRP1, XIRP2

Column: fcell-12-1458879.nxml-TABLE_3-Gene_1
Genes (82): ADCY2, ALOX12B, AMTN, ANKRD23, APOD, ASPG, CA3, CACNG6, CASQ1, CAVIN4, CDH15, CEACAM5, CEACAM7, CILP, CLCA4, COL11A1, CRNN, CST1, CYP4F12, CYSRT1, DACT1, DDIT4L, FREM2, GRP, IL36A, IP6K3, KANK4, KLK12, KLK13, KLK14, KRT13, KRT24, KRT4, KRT78, LDB3, MAL, MMP10, MMP11, MMP13, MMP7, MUC15, MUC21, MUC4, MYMK, MYOM1, MYOZ1, NCAM1, NCCRP1, OTOP3, PCP4L1, PLA2G4E, PLCB4, POPDC3, PPP1R3A, PRSS27, PRSS3, PRUNE2, RAPSN, RBFOX1, RHCG, S100A1, SCN5A, SFRP2, SGCD, SGCG, SLC26A9, SOHLH2, SPINK7, SPRR2F, SPRR3, ST8SIA2, STAC3, SYPL2, TFPI2, TGM3, TMOD4, TMPRSS11A, TMPRSS11B, TMPRSS11D, TRIM55, TTN, VGLL2
